Paper: PMC4799797
Gene lists read by software from the paper's tables and supplementary files (Rummagene). Names were converted to human gene symbols, whatever the organism studied; row order is not kept.

Column: 10585_2016_9780_MOESM4_ESM.docx-0-gene
Caption: Supplementary material 4 (DOCX 16 kb)
Genes (5): CTNNB1, HPRT1, RACK1, ROR1, ROR2
